Source: Rummagene, which extracts columns of genes from supplementary tables. Genes are given as human symbols even where the study used another organism, and not in the table's order.

Genes (434): AMPD2 PRKCH AHR CA6 MAP2 DRD3 CYP1A2 INCENP CTRB1 CNR1 CHRM3 VDR GSK3B MAP3K14 TYRO3 HRH3 VAV1 PDE4C PRKCQ BACE2 F2R CDK9 DCTPP1 GRM2 TYMS ADORA2B IARS1 PGGT1B PPP2R5A LTB4R PDE10A NOS2 METAP2 MGLL MAPK11 PPM1B CYP19A1 FLT3 PIK3C3 PDCD4 PLA2G1B ALK OPRD1 ADRA1A FAP PER2 GCK XPO1 CTSS CLK4 MPO AVPR2 STAT3 ALOX5 ADRA2B HCRTR1 PDE4D KDR ADORA2A CCNC DYRK1B S1PR5 CHRM4 CETP PTPRF FLT4 TNKS2 IL1B CASR HDAC8 GRIA2 CDK8 RPS6KB1 ITGAL CA3 PPARA EPHX1 F10 MCHR1 KIT PDGFRB PDK1 ATP1A1 TERT NR1I3 AGTR1 ALOX12 ABL1 PDE4B PLCG1 IL6ST SLC5A1 SIRT2 GCGR HSP90AB1 F9 CYP11B1 PIK3CG AXL PFKFB3 PIK3CD CEL ADRA1D HRH4 PCSK7 DRD2 CA5B POLA1 EGFR MET BACE1 TTL ADH1A CDK5 TYK2 SERPINA6 RIPK2 PTGIR MTNR1B PRKCG SF3B3 NR1H4 RASGRP3 MAOB ADRA2C JUN SHBG TK1 EPHX2 CA7 PIK3CB F2 KCNA3 PTGDR CXCR3 CCNB3 SORD REN CTSB ADRA2A PDE2A FKBP1A ERBB2 TOP2A MTNR1A SCN5A MMP1 CES1 C5AR1 TPO CSNK1G1 TACR2 MAP2K1 CA9 PPARG QPCT BCHE CSNK1D ADH1C PTAFR EIF2AK1 CDC25A CHRM2 TTR SLC6A3 EZH2 SLC8A1 CRHR1 PRKCE SYK PDGFRA IMPDH2 SCN9A DRD1 MAPK9 LRRK2 SRD5A1 MMP7 CXCR2 IDO1 GABRA2 F2RL1 NR3C1 CHRM5 DUT NTRK1 TNKS LIMK2 GPR55 CCND1 PTK2B KCNH2 AKR1B10 TRAP1 CYP3A4 GSK3A CCNE2 IGF1R TRPV1 HSP90AA1 ACKR3 MDM2 NQO2 HSD11B2 PTGER4 NR1H3 LCK PTPN2 UTS2R PTPN1 GRM4 ALOX5AP AR RPS6KA1 NPY5R MAOA PTGER2 CNR2 CDK2 MC3R ALOX15 ESR1 EPHB3 IRAK4 HTR2A PGA5 DRD4 GLRA1 PDE3B RORC FFAR1 CHUK ENPP2 SQLE PTGS1 SMO FABP1 FAAH JAK2 PI4KB FABP5 HCRTR2 MAPK8 IKBKB PPP1CC JAK1 HTR2B PGR CDK6 IDH1 CYP51A1 NOS1 PPARD PSEN2 CDK4 SRC CLK1 HMGCR ADORA3 NR1H2 SCD PRKCA FNTA CCKBR GABRB3 MMP12 NOS3 CCR1 CYP2D6 MAPKAPK2 TRPV3 CHRNA4 PRKDC FABP4 SLC6A2 HSD17B2 KCNK3 PTPN11 CFD KIF11 MAPK10 RBP4 CTSH MC4R MTOR AURKA PDE4A NPC1L1 ROCK2 PIM3 CYP17A1 PDPK1 PYGM EPHB4 S1PR4 AURKAIP1 CDC25B KCNK2 ATP2A1 NR1I2 PTK2 CSF1R FABP3 HSD17B3 FADS1 TUBB1 ADRA1B PAK1 KCNJ5 RORA GPR88 MAPK3 PLA2G2A PTGES ABCB1 PRKCZ PDE5A GRIN2A HSD11B1 ACE CLK2 ACHE CYP2C19 G6PD CDK3 PTGS2 FYN CTSD SOAT2 CA14 PIK3CA CD81 TTK ROCK1 CES2 LPAR5 VHL UGT2B7 SLC27A4 CHEK1 ITK IMPDH1 PRKCB TAS2R31 CCNE1 CXCR1 MC5R CA12 MAPK1 HTR2C RPS6KA5 DHCR7 BCL2L1 APP INSR PARP1 CA2 PTK6 S1PR1 LPAR6 TBXAS1 GRM5 PTPRC FASN CCNT1 SREBF2 PYGL RIPK3 CHRM1 CDC25C S1PR3 MT-CO2 MAPK14 CA5A ACP1 CDK1 CYP2C9 POLB MC1R MMP3 SOAT1 TOP1 PPP2CA CA13 DYRK1A MAPK13 EDNRB ACACB ESR2 TK2 PDE3A HMOX1 FDFT1 ATP12A CYP2A6 OXTR P2RX7 ADA PTPN6 MMP13 CCNA2 PIM1 MDM4 P2RX3 SIGMAR1 MAST3 CTSK CYP11B2 NR3C2 KCNA5 MERTK PRKCD PABPC1 NAMPT GYS1 SLC6A4 AURKB MMP2 ELANE TBXA2R CTSL AVPR1A TACR1 TRPV4 PREP STS JAK3 NMT1 PTGER1 HIF1A OPRM1 PDE9A DHODH PDE7A
Column: DataSheet1.docx-0-Table_S1_Information_of_targets_predicted_by_Swiss_platform_1
Caption: Click here for additional data file

Genes (122): CYP2C19 MPO CETP PPARD ALOX12 NAMPT APP GC NR1H3 OPRM1 HSD11B1 FABP5 HMGCR PTPN1 PARP1 FFAR1 ACACB NOS2 REN CNR1 PTPN11 TGFBR1 CTSS AGTR1 PRKCZ TERT PIK3CA ALK NR1I3 PRKDC IGF1R SHH RBP4 PPARG ENPP2 CYP2C9 SLC27A4 FLT1 CTSB DRD2 MAPK8 ATP1A1 CCND1 P2RX7 CYP3A4 CXCR2 SCD CHUK FABP1 ACHE CYP2A6 CES1 MCHR1 SLC6A3 ESR1 CNR2 CYP2D6 GRIN2A FDFT1 ACE INSR PYGL PDE3B ELANE JUN MAOB NR1H4 PPARA ROCK1 MAPK9 ALPL MMP1 PTGS2 TTR STAT3 ABCB1 PRKCD MMP2 FADS1 SLC6A4 PFKFB3 FABP3 PRKCE EGFR F2 IL6ST NR1I2 HSP90AA1 PSEN2 HIF1A HDAC8 VDR CEL FASN ADH1C CYP17A1 HTR2A SHBG MAOA CES2 NOS3 SF3B3 DRD4 IKBKB PREP AKT1 HMOX1 MERTK NPC1L1 IL1B RIPK1 NR1H2 PLA2G2A PDPK1 SREBF2 IDH1 FAAH GCK OPRD1 CYP1A2 GSK3B FABP4
Column: DataSheet1.docx-1-Table_S2_Information_of_matched_targets_of_ZXD_and_NAFLD_1
Caption: Click here for additional data file

Genes (39): AKT1 PRKCD PPARG IDH1 CYP3A4 FABP5 SLC27A4 IL1B NR1H2 PPARD CES2 ALOX12 CYP2C9 PRKCE ACACB PTGS2 FDFT1 HTR2A CYP2D6 CYP2C19 VDR CYP1A2 NR1H4 FABP3 FABP1 F2 PDE3B CES1 FASN SREBF2 CYP2A6 NR1H3 SCD HMGCR CEL CNR1 PPARA FAAH FADS1
Column: DataSheet1.docx-3-Gene_symbol
Caption: Click here for additional data file

Genes (120): GCK REN PTPN11 PARP1 PIK3CA RIPK1 TTR TGFBR1 HMGCR IDH1 NR1H2 ACE PPARG NOS3 MMP2 PTGS2 CYP2C9 FADS1 ALOX12 FABP3 ELANE ADH1C HMOX1 ALPL CTSS PPARD FABP4 DRD2 NPC1L1 HSD11B1 NOS2 ACACB FASN ENPP2 SHH CYP2D6 PRKCZ CETP SLC27A4 AGTR1 HSP90AA1 IGF1R CYP17A1 RBP4 MAPK9 IL6ST JUN PRKDC CES1 OPRM1 HTR2A FAAH CES2 PRKCE CNR1 P2RX7 IKBKB PPARA CNR2 NR1H3 MMP1 CYP2C19 CYP1A2 CYP2A6 EGFR SCD MAPK8 HDAC8 ATP1A1 PRKCD MAOB PFKFB3 DRD4 F2 PSEN2 NR1I2 ABCB1 ESR1 PYGL MCHR1 ALK GSK3B INSR SREBF2 AKT1 FFAR1 FABP1 PDPK1 APP CXCR2 TERT HIF1A CTSB CCND1 PDE3B STAT3 SLC6A4 MPO PREP ROCK1 GRIN2A IL1B NR1I3 FABP5 SLC6A3 PLA2G2A GC OPRD1 MAOA ACHE CEL NAMPT FDFT1 NR1H4 PTPN1 SHBG CYP3A4 VDR CHUK FLT1
Column: DataSheet1.docx-5-Gene_Symbol
Caption: Click here for additional data file

Paper: PMC8458890
